Source: Rummagene, which extracts columns of genes from supplementary tables. Genes are given as human symbols even where the study used another organism, and not in the table's order.

Genes (5): BAP1 SOX10 PMEL CDKN2A PRAME
Column: HIS-86-294.nxml-Table_1-Antibody

Paper: PMC11649512
